Paper: PMC11992083
Gene lists read by software from the paper's tables and supplementary files (Rummagene). Names were converted to human gene symbols, whatever the organism studied; row order is not kept.

Column: 41598_2025_97741_MOESM1_ESM.xlsx-S5-Unnamed_3
Genes (134): DSTYK, OXTR, LETM2, BCL2L2, H2BC11, AKAP11, ZBTB20, CAPRIN1, HSPA4L, ZNF644, RUNDC3B, CEP126, MAPK1, GPN1, PLXNA2, LARP1, NCOA7, KCNJ6, EMC7, CAB39, GK5, PSME3IP1, CRIM1, SLC35F6, TMEM178B, ZNF25, TLNRD1, VEGFA, PIAS2, ARFGEF3, SZRD1, TTLL12, ADAM10, BCL2, XKR4, ZNF148, LRIG1, TRIM33, ANKHD1-EIF4EBP3, XPO6, GRID1, EHD3, GOLGA7, NEK9, ADPRH, WIPF2, MTOR, ATXN7, HLCS, DPP9, UBE2H, FOXK2, ESYT2, RAB3C, ADGRL1, SIK2, KMT2D, CELF3, RNF146, DIP2A, MYC, BCL7A, MED8, SAMD8, LY6K, SHISA5, KIF3B, ZMYM1, OGFOD3, SRM, KLHL36, AP3M1, TSC1, GPBP1, RNF20, PDCD4, SIGLEC9, DCBLD2, NDUFS1, BCL2L1, ABCB1, GJB1, PHF24, ZZZ3, ALDOA, PEX26, ADCY5, GTPBP10, ATG2A, SH3PXD2A, LRRC58, MBNL1, PAIP2B, KDSR, NFATC2IP, RAB21, RAB5A, PURB, ZDHHC16, MYO5A, AFF2, SPCS1, VTA1, BACE2, IRGQ, NUFIP2, POU2F1, AGTRAP, SLC4A4, BACH1, ARPP19, RABGAP1L, ATF2, SLC7A14, AMD1, CERS1, ANKRD52, SPEN, HMGA1, SLC35F5, MKNK2, ABHD2, LATS1, UBN2, FGF2, NFIC, LRRC47, PATL1, GIPC1, ZBTB44, ACO1, PAK2, RAB4A, CEP76

Column: 41598_2025_97741_MOESM1_ESM.xlsx-S6-Unnamed_3
Genes (199): CD44, AGO2, NDUFV3, MAPK1, UTP6, TMEM245, RAB33B, MDC1, EIF4G2, BTF3L4, PPP2R2A, MAP1B, KPNA2, SWSAP1, AP2S1, ZNF264, MDM2, TKFC, SAMD8, PTPN14, SPATA2, UBA1, CHD7, LMNB2, TTLL12, KLF4, CDKL1, AGAP1, MAP2K3, STAT3, LARS1, MPRIP, GRB2, ZNF440, NUCLEOLIN, ILF3, ANKRD33B, NLRP2, SAMD4B, PGLS, RBM27, DNMBP, CSNK1E, SKI, AP5Z1, MINDY2, RHOA, UBQLN4, PIK3R1, GPN2, HK2, KRT80, PURB, PNRC1, EPHA2, MAPK7, CRTAP, LDB1, AKT2, AKAP6, NFIC, DOT1L, VASH1, PHC3, ABL2, TRIM2, SOCS7, SDC1, LMTK2, BAG3, FEM1C, KLF5, DDX6, IPO9, SECISBP2L, BCL2, FNDC3B, GMEB1, SMARCD2, GTPBP10, FSCN1, SLC25A16, PLEKHG5, IPO7, NDRG1, KDELR1, BBC3, SPRY4, SF3B3, ZFP91, TMEM214, GXYLT1, SMYD5, SLC7A5, HNF4A, PNPO, PCMT1, BRPF1, TAOK1, PRKD2, ELP2, DTNB, SFT2D2, BAP1, UCK2, PLEKHA1, EIF5A, YWHAZ, RAI1, COLGALT1, YWHAB, FSTL1, PGAM5, TTYH3, UBE2V2, TLR2, ERBB3, NUCB1, RHOBTB3, KRAS, OAS3, WASF1, ZBTB44, PDGFRA, ATP6V0E1, KAT7, MMP14, ATG2B, BRAF, ZBTB37, CHST10, ZBTB46, NCKAP1, GATAD2A, CXCR4, ELMOD1, JAKMIP2, CARM1, SLC25A15, CDC25B, AKT1, CBX6, NFIX, LRRC57, POLR3A, SERPINE1, HIC2, LIMK1, COL1A1, NR2C2, BRD2, SLC39A1, SNX2, PIGO, FHIT, ITM2B, MARCHF7, TADA2A, ITGB4, RCOR1, FLVCR1, SGPL1, DDI2, RSL1D1, TSPAN14, USP42, ZNF460, RBM23, CTXN1, SSBP2, HNRNPA0, MYCBP, RREB1, E2F3, DNMT3A, CMPK1, CTNND1, TIMM8A, STX1A, IFIT3, ZBTB33, KHSRP, SEC24C, BICDL1, SLC25A25, IGFBP5, SEMA6B, ATMIN, ATP1A1, IGF1R, TMUB1, RNF40, ZNF696, IRF2, OAZ1, ABHD14A-ACY1, RTF1, JAG1, SLC25A33

Column: 41598_2025_97741_MOESM1_ESM.xlsx-S8-Unnamed_3
Genes (15): FOXO1, VAMP2, TKT, CCND2, GPD2, SNAI2, ESR1, SCARB1, MET, ZEB1, TAC1, FOXO3, PGD, PAX3, G6PD

Column: 41598_2025_97741_MOESM1_ESM.xlsx-S9-Unnamed_3
Genes (158): ING1, WWTR1, PCDHB11, EXOC2, ANKFY1, INSIG1, FMN1, YME1L1, MAP2, ARHGAP5, NCKIPSD, ATP6AP1, ZNF695, ANKRD40, ACTB, SAMD4A, RFTN2, FRRS1, CPSF2, STK4, ZCCHC14, CPE, ZNF770, EXTL3, ASXL2, COPG1, GOLGA3, SNX1, MYCBP2, VLDLR, TOR1AIP2, XIAP, CEP97, FZD4, MXI1, NANOS1, TIAL1, ATRNL1, MYO18A, JAZF1, CLSTN1, GPC4, ZNF641, EHD2, SLC1A2, PMPCA, CHMP1B, ARMH3, MORN4, FNDC3B, PAPOLA, STK38, DKK1, ZNF451, CLCC1, RBBP4, PCNP, WDR75, KIF1A, RBM48, IARS1, TMTC1, SAR1A, GEMIN4, DYNC1H1, LONRF2, FOSL2, FNBP1, CEP43, PPM1D, CHORDC1, RAB21, ACTR3B, PDGFRA, SLC1A5, LLGL1, RPL7L1, NUP43, MED28, CSTF1, TLN1, FYTTD1, RNF24, KIF1C, NBEA, ABI2, UPK3BL1, FAT3, PPP1R12A, C3, ARL8B, PLXNB2, CALM1, NHLRC2, PNMA2, FNIP1, HOOK3, DPYSL5, GAPVD1, IKZF3, PLD6, ZFAND4, ASAP1, PDE7A, ATL3, CAPZB, PLEKHA1, ZNF280C, MARCHF6, ATP6V1A, RAP2B, FSD1L, TOX4, ADAMTS4, CRIPT, PPM1L, PRMT1, CEP104, YY1, SH2B3, ABCA3, ATP1B3, EPG5, NUP155, ZNF460, IRAK3, TASOR, MED16, ATF6, GNB1, PURB, MYH9, MAP2K7, CRKL, KAT7, PGAM5, NAV1, FBXW8, MTMR10, TBC1D19, CACNG8, CAPN7, ZSCAN29, XKR4, KPNA3, DTD2, ZNF652, ACAP2, PEA15, ZNF503, SFT2D2, BRI3BP, CAPZA2, SNX27, FBXO45, MYADM, BRD4, SMG7

Column: 41598_2025_97741_MOESM1_ESM.xlsx-S10-Unnamed_3
Genes (7): PCGF5, FDFT1, INO80, SEC23IP, MARCHF7, PURB, TTR
